Paper: PMC9490041
Gene lists read by software from the paper's tables and supplementary files (Rummagene). Names were converted to human gene symbols, whatever the organism studied; row order is not kept.

Column: mmc2.xlsx-Sheet1-FP_dataset_Overview_of_affinity_data_from_PSD_library
Caption: room temperature in 50-mM Tris, 100-mM NaCl, 1-mM TCEP, and 0.1% Tween 20 (see **Data S1**)  Data S1. Peptide sequences, and IC50 and Ki values from fluorescence polarization experiments, related to Figure 2The excel file also includes peptide modifications, where they were synthesized and approximate purity
Genes (41): EPHB3, ADGRB1, MAPT, GPHN, CD3E, RGS14, ABR, NETO1, DLG2, NCS1, NSMF, DLG4, SCN2A, SCN3A, CUX1, GRIP1, EPHA4, DLG5, LZTS3, KCND2, CDC42, LZTS1, MAP1B, GRIA1, PALMD, SEZ6, TANC1, VSTM5, GPER1, CUX2, FYN, DLG1, HPCA, RUSC1, MTMR2, GRIA2, RHOA, BCR, CNIH2, CRIPT, NLGN1
